Paper: PMC10782707
Gene lists read by software from the paper's tables and supplementary files (Rummagene). Names were converted to human gene symbols, whatever the organism studied; row order is not kept.

Column: 12958_2023_1183_MOESM1_ESM.docx-3-Symol
Caption: Peptides were dissolved in 0.**1**  Supplementary Material 1: The strategy to identify intra-ovarian inflammatory states and key factors in PCOS patients with a normal BMI undergoing IVF treatment
Genes (10): CD14, FABP5, FOS, HMGB1, IKBKB, IRF9, NFYB, NR4A1, PPBP, SEMA7A
